Paper: PMC13734797
Source: Rummagene, which extracts columns of genes from supplementary tables. Genes are given as human symbols even where the study used another organism, and not in the table's order.

Column: v1.xml-Table_1-Rank
Genes (17): BPTF, CENPA, FOXD1, FOXL1, HIF1A, MYC, OSR2, POU5F1B, PRMT3, PRRX1, PRRX2, TWIST1, TWIST2, ZNF146, ZNF207, ZNF469, ZNF888

Column: v1.xml-Table_2-Rank
Genes (9): ATM, ATR, AURKA, CDK1, CDK2, CHEK2, CSNK2A2, MASTL, PRKDC

Column: v1.xml-Table_3-Rank
Genes (9): ABL1, ATM, ATR, AURKA, CHEK1, CHEK2, MAPK1, MAPK8, PLK1
